Source: Rummagene, which extracts columns of genes from supplementary tables. Genes are given as human symbols even where the study used another organism, and not in the table's order.

Genes (6): CDK9, CDK12, CDK19, CDK8, CDK13, CDK7
Column: WRNA-15-e1816.nxml-TABLE_4-Cyclin_dependent_kinase

Genes (9): CDK3, CDK20, CDK15, CDK5, CDK16, CDK14, CDK18, CDK17, CDK10
Column: WRNA-15-e1816.nxml-TABLE_7-Cyclin_dependent_kinase

Paper: PMC10909489
